Source: Rummagene, which extracts columns of genes from supplementary tables. Genes are given as human symbols even where the study used another organism, and not in the table's order.

Genes (679): AARS1, ACCSL, ACTL6A, ACTL7A, ACTL7B, ACTL9, ACTRT1, ADAD1, ADAM18, ADAM2, ADAM30, ADSL, ADSS2, AFG2B, AICDA, AIPL1, ALG2, ALPI, AMELX, ANAPC4, APOBEC1, APOF, AQP8, AQR, ARCN1, ARL2, ASB17, ATOH1, ATP6V0B, ATP6V1A, ATP6V1D, ATP6V1G3, ATR, AURKB, AWAT1, AWAT2, B3GNT6, BANF1, BANF2, BARHL1, BEND2, BIRC5, BMP15, BPIFA3, BPIFB6, BPIFC, BUD23, BUD31, BYSL, C16orf78, C1orf146, C8A, C8B, CABP2, CABP5, CACNG2, CACNG3, CCNH, CCT2, CCT3, CCT4, CCT5, CCT8, CDC123, CDC16, CDC5L, CDC73, CDK1, CDK9, CDX4, CELA2A, CELA3A, CELA3B, CENATAC, CENPA, CER1, CETN1, CFHR2, CFHR5, CHAF1A, CHEK1, CHMP2A, CHRNA6, CIAO3, CINP, CKAP5, CLDN17, CLEC2A, CLEC6A, CLP1, CLTC, CNGB3, CNTNAP5, COA5, COPA, COPB1, COPB2, COX15, COX5B, COX7B2, CPSF1, CPSF2, CPXCR1, CRYGB, CSE1L, CSH1, CSHL1, CSN2, CST11, CST8, CTCFL, CTPS1, CTRB1, CYLC2, CYP7A1, DAD1, DAZL, DBR1, DCAF4L2, DCAF8L1, DCTN5, DDB1, DDI1, DDX10, DDX18, DDX21, DDX4, DDX41, DDX56, DEFA6, DEFB103B, DEFB104A, DEFB106A, DEFB118, DEFB123, DEFB129, DGAT2L6, DGCR8, DHX15, DHX8, DHX9, DIMT1, DIS3, DKC1, DLST, DMP1, DMRT1, DMRTB1, DNAJA3, DNM2, DNMT1, DONSON, DPAGT1, DPRX, DRD3, DSPP, DTL, DTYMK, DUSP21, DUXA, ECD, EEF2, EFCAB3, EFTUD2, EGR4, EIF2B3, EIF2S1, EIF3A, EIF3C, EIF3G, ELAC2, ELL, ELOA2, ERCC2, ERCC3, EXOSC2, EXOSC7, EXOSC8, F13B, FABP2, FAM47A, FAM47B, FARSA, FARSB, FEZF1, FEZF2, FGF6, FIGLA, FLG2, FMR1NB, FNDC7, FNDC9, FNTB, FOXB1, FOXR1, FRMD7, FUT9, G6PC1, GALNTL5, GAPDH, GART, GBP7, GCM2, GFRA4, GGPS1, GH2, GHSR, GINS2, GJA10, GK2, GKN2, GLRA1, GLRA2, GLT6D1, GMPPB, GMPS, GPR101, GPR139, GPR31, GPR52, GPS1, GPX5, GRM5, GRPEL1, GSPT1, GSX2, GTF3A, GTF3C1, GTF3C2, GTPBP4, GUCY2F, GUK1, H1-8, H2AC1, H2BW1, HAO1, HAUS1, HDAC3, HDGFL1, HINFP, HMX1, HNRNPC, HNRNPK, HOXD12, HSD17B10, HSPA9, HSPD1, HTR2C, HTR3C, HTR3D, HTR6, IFIT1B, IFNA8, IL12B, IL13, IL17A, IL21, IL22, IL31, IL36A, IL36B, IL9, INSL6, INSM2, INSRR, INTS1, INTS3, INTS8, INTS9, IPO13, IQCF1, IRGC, ISG20L2, ISX, ITIH6, IZUMO2, KANSL3, KARS1, KCNA10, KCNB2, KCNK16, KHDC3L, KIF11, KIF23, KLK9, KRI1, KRT26, KRT36, KRT37, KRT40, KRT77, KRTAP13-2, KRTAP19-3, KRTAP26-1, LALBA, LAS1L, LBX1, LCT, LGALS13, LHFPL5, LHX3, LIN28A, LRIT1, LRR1, LTO1, LYZL1, LYZL6, MAGEA10, MAGEA11, MAGEB1, MAGEB3, MAGEB4, MAGEC3, MAK16, MARS2, MC3R, MC5R, MCM3, MCM3AP, MCM4, MCM7, MDN1, MED11, MEPCE, MEPE, METTL16, MMP26, MMS22L, MOGAT3, MORC1, MRGPRX1, MRGPRX2, MRPL4, MRPL45, MRPL46, MRPS14, MRPS24, MS4A10, MS4A13, MS4A5, MSGN1, MUC17, MVK, MYBBP1A, MYBPC3, MYC, MYF5, NAMPT, NANOGNB, NAPA, NARS1, NAT10, NCBP2, NCR2, NDC80, NEBL, NELFB, NEUROD6, NEUROG1, NIP7, NKX2-1, NKX2-2, NLRP4, NOC4L, NOL11, NOL6, NOL9, NOP16, NOX3, NPHS2, NPVF, NR2E1, NSA2, NSF, NUDCD3, NUP133, NUP160, NUP85, NUS1, NVL, OC90, OLIG3, OSGEP, OTOP1, OTOP3, OTP, OTUD6A, OTX2, PAFAH1B1, PAK1IP1, PASD1, PBOV1, PCNA, PDX1, PFDN2, PGAM1, PGLYRP2, PHB1, PHB2, PHF5A, PIWIL1, PIWIL3, PKMYT1, PLA2G2F, PLK1, PMPCB, PNLIPRP1, POLA2, POLR1A, POLR2A, POLR2C, POLR2D, POLR2H, POLR3A, POLR3C, POLR3H, POU3F4, POU4F2, POU5F2, PPA1, PPAN, PPAT, PPIL2, PPP2CA, PPP3R2, PPP4C, PRAMEF2, PRDM14, PRDM7, PRDM9, PRIM1, PRMT1, PRMT5, PROP1, PRPF19, PRPF38B, PRPF4, PRPF8, PRSS37, PRSS58, PSMA1, PSMA2, PSMA3, PSMA6, PSMB2, PSMB3, PSMB7, PSMC2, PSMC3, PSMD1, PSMD12, PSMD13, PSMD14, PSMD4, PUF60, RACGAP1, RACK1, RAD21, RAE1, RBM46, RBM8A, RBMX, RBPJL, RBX1, RCC1, REDIC1, REG3A, RESP18, RFK, RFPL4B, RHEB, RHOXF2, RNASE11, RNASE13, RNASE9, RND2, RNF17, RP1, RP1L1, RPE65, RPL11, RPL18A, RPL23, RPL27A, RPL3, RPL30, RPL35A, RPL36, RPL37A, RPL8, RPS12, RPS13, RPS15A, RPS19, RPS2, RPS21, RPS23, RPS3, RPS4X, RPS6, RPS7, RPS8, RPTN, RRM1, RUVBL2, RXFP2, RXFP3, SACM1L, SAE1, SAMD7, SAMM50, SART3, SAXO5, SCN10A, SCRT2, SDR9C7, SEC13, SEC14L3, SEMG2, SERPINA7, SERPINA9, SF1, SF3A2, SF3A3, SF3B3, SHCBP1L, SHOX, SI, SIGLECL1, SIX6, SKIC8, SLC13A1, SLC17A2, SLC17A6, SLC18A3, SLC22A13, SLC22A9, SLC25A2, SLC2A2, SLC2A7, SLC32A1, SLC34A1, SLC36A3, SLC39A12, SLC6A7, SLCO6A1, SLITRK1, SMC1A, SMC2, SMC4, SMU1, SNAPC4, SNRNP200, SNRNP25, SNRPD1, SNRPD2, SNRPF, SP8, SPACA5, SPACA7, SPATA21, SPC24, SPC25, SPO11, SPOUT1, SPPL2C, SPRR4, SRRM1, SRRT, SRSF1, SRSF2, SRSF3, SRSF7, SSTR4, SSU72, SSX3, SSX5, SSX7, SULT6B1, SUPT6H, TAAR1, TAAR5, TAF6, TAS2R13, TAS2R42, TAS2R43, TAS2R50, TAS2R60, TAS2R8, TBC1D21, TBCD, TBL3, TBPL2, TBR1, TCHHL1, TEDDM1, TEX101, TEX44, TFAP2D, THOC2, THOC5, TICRR, TIMM23, TIMM44, TLX1, TMEM132D, TMEM174, TMPRSS11B, TNPO3, TNR, TONSL, TOP1, TPD52L3, TPH2, TPRX1, TPX2, TRHR, TRIM49, TRMT112, TRPC5, TRPC7, TRPV5, TRRAP, TSGA13, TSLIG1, TSPO2, TSR1, TSSK1B, TTC1, TTC27, TTI2, TUBG1, TUBGCP2, TUBGCP6, TUFM, TUT1, TXNL4A, U2AF1, U2AF2, UBA1, UBA52, UBE2M, UBL5, UBQLN3, UMOD, UPF1, UPF2, USP29, USP39, UTP15, UTP20, UTP23, UTP25, UTP4, VAX1, VCP, VN1R2, VN1R4, VPS25, VPS28, WARS1, WDR12, WDR3, WDR70, WDR75, WDR77, WEE1, XAB2, XAGE5, XPO1, XRCC6, YARS1, YARS2, ZCCHC13, ZIC3, ZNF648, ZNRF4, ZP2, ZP4
Column: 41467_2019_10963_MOESM5_ESM.xlsx-synthesis_-_order-Gene; 41467_2019_10963_MOESM6_ESM.xlsx-synthesis_-_polyorder-Gene; 41467_2019_10963_MOESM9_ESM.xlsx-Supp_4a-GeneID; 41467_2019_10963_MOESM9_ESM.xlsx-Supp_4b-GeneID; 41467_2019_10963_MOESM9_ESM.xlsx-Supp_4c-Guide; and 4 more
Caption: Supplementary Dataset 3

Genes (15): ADAM18, ADAM30, COX7B2, DNMT1, FNDC9, GUCY2F, IL3, NAMPT, NEUROD6, PAX4, PRAMEF2, RESP18, SLC22A9, TFAP2D, VSX2
Column: 41467_2019_10963_MOESM7_ESM.xlsx-Sheet1-Gene_Symbol
Caption: Supplementary Dataset 5

Paper: PMC6637147
